Source: Rummagene, which extracts columns of genes from supplementary tables. Genes are given as human symbols even where the study used another organism, and not in the table's order.

Genes (14): ALYREF HNRNPA3 YARS1 RANBP1 HNRNPL TARDBP TIAL1 DPCD EIF4A3 ZNF326 DNMT3A POLDIP3 STRA6 PABPC1
Column: srep33996.nxml--HUGO_symbol
Caption: For the purpose of this study, we selected 13 proteins (**Table 1**)  Selection of significantly changed proteins in the nuclear and cytoplasmic fractions of SH-SY5Y and corresponding expression data following TDP-43 knockdownProtein nameEIF4A3TARDBPYARSDNMT3APOLDIP3HNRNPLZNF326PABPC1HNRNPA3TIAL1STRA6DPCDALYREFRANBP1

Paper: PMC5036055
